Paper: PMC11295093
Source: Rummagene, which extracts columns of genes from supplementary tables. Genes are given as human symbols even where the study used another organism, and not in the table's order.

Column: IID3-12-e1361.nxml-Table_1-Name
Genes (9): ALKBH5, FTO, MMP3, GAPDH, METTL3, WTAP, NLRC5, METTL14, MMP9
